Paper: PMC6796065
Gene lists read by software from the paper's tables and supplementary files (Rummagene). Names were converted to human gene symbols, whatever the organism studied; row order is not kept.

Column: 41598_2019_51456_MOESM2_ESM.xlsx-Sheet1-Gene
Caption: frequencies of <1%; the number of SNPs analyzed thus totaled to 55 (Supplementary Table **S1**)  Supplementary Table S1
Genes (6): PPP3CC, PPP3CA, PPP3CB, ANKK1, PPP3R1, DRD2

Column: 41598_2019_51456_MOESM2_ESM.xlsx-Sheet2-Gene
Caption: frequencies of <1%; the number of SNPs analyzed thus totaled to 55 (Supplementary Table **S1**)  Supplementary Table S1
Genes (7): PPP1R1B, ANKK1, PPP3R1, DRD2, PPP3CB, PPP3CC, PPP3CA
